Gene lists read by software from the paper's tables and supplementary files (Rummagene). Names were converted to human gene symbols, whatever the organism studied; row order is not kept.

Genes (145): ACSBG2, ADAMTS18, ADAMTS4, ADAMTS9, AKNAD1, ANKMY1, ANXA2, APBB3, ARHGAP33, ARRDC3, ARRDC4, ARSG, ARSI, ASB16, B3GNT2, BDKRB2, BOC, C3AR1, C6orf141, CALB1, CAMK2A, CAMK2B, CAPRIN2, CASP7, CCDC102B, CCDC122, CCDC18, CCN4, CD68, CELF4, CEMIP2, CHRNA9, CNTN2, COL22A1, CPM, CPNE4, CROCC, DCX, DDX11, DHRS2, DLX1, DLX2, ECM1, F2RL1, FAM186B, FANCA, FAT3, FGF5, FLNB, FLRT2, FRMD4A, GABPB2, GALNT6, GAP43, GGT7, GLRA2, GNG3, GRB10, IFRD2, IGFBP3, IGFBP5, INSM1, INSYN2A, ITGA4, KCTD13, KLHL29, LAMB1, LDHA, LSM10, LSM12, LTB4R, MAD2L2, MAP3K14, MCHR1, MDK, MET, MRPL12, MYBL2, MYH7B, NDUFS6, NEUROD1, NFASC, NOS2, NRP1, NSG2, OCIAD2, ODC1, OPRD1, OSBP2, P3H3, PCSK1, PDGFB, PFKFB1, PFKP, PIF1, PLA2G7, PLXNA4, PMEPA1, POU2F3, PPDPF, PRAG1, PRKCQ, PTPN5, PTPRN, RAB27B, RAB3B, RASSF5, RECQL4, RND3, RPH3A, RPL36A, RPL8, RPS16, RSKR, SCG2, SEMA7A, SERPINE1, SIGLEC10, SLC16A14, SLC16A6, SLC26A1, SLC26A7, SLC28A2, SLC4A7, SMS, SP6, SPOCD1, SPTBN2, SRPX, ST6GALNAC5, STMN2, SYTL5, TAF1D, TDRD6, TGM1, THBS1, TMEM120B, TPPP3, TRPM3, TUBA1C, VGF, VPS33B, WDR62, ZFHX2, ZNF442
Column: 41467_2019_8480_MOESM3_ESM.xlsx-P3_selected_human-gene_symbol
Caption: and invasive tumour areas (Supplementary Fig. 10A). Differential expression analysis revealed gene signatures comprising 5**2**  Supplementary Data 2

Paper: PMC6408502
